Paper: PMC7135372
Gene lists read by software from the paper's tables and supplementary files (Rummagene). Names were converted to human gene symbols, whatever the organism studied; row order is not kept.

Column: NIHMS1549636-supplement-1549636_SupTabs.xls-Table_S1-Unnamed_3
Caption: <5% FDR, representing 356 SNPs in 186 genes and seven intergenic sites (Fig. 1c, **Supplementary Table 1**)
Genes (158): ADPGK, AKIRIN1, ANKH, ARL4C, ASNSD1, ATP11B, ATP8A1, BTN3A2, CASP8, CBR1, CCR4, CD44, CD53, CD6, CDC42EP3, CEMIP2, CFLAR, CHURC1, CIB1, CLEC2D, CNDP2, CPNE1, CTSL, CXCR5, CYTH4, DAP, DAZAP2, DDX11, DNTTIP2, DUSP16, DUSP2, DUSP4, EDARADD, EGR3, ERAP1, ERAP2, EVI5, EZR, F11R, F5, FADS1, FAHD1, FAM107B, FLYWCH1, FPGS, FUCA1, FYTTD1, GBP3, GBP5, GFM2, GIMAP4, GIMAP5, GNLY, GZMB, HLA-A, HLA-B, HLA-C, HLA-DQB1, HLA-DRB1, HLA-E, HLA-F, HMGN4, HNRNPA1L2, HSP90B1, HSPA4, IER3, IFIT5, IL10, IL17F, IL7R, IL9, INIP, IRF4, ITK, JAML, KANSL1, KCNA3, KHSRP, LBH, LCP1, LDHA, LGALS3, LIF, LPXN, LTA, MLF2, MRPL28, MRPL42, NAP1L4, NAPRT, NCAPD2, NCOA3, NDUFAF1, NOM1, NQO2, NUP107, NUP54, P2RX4, PASK, PDCD2, PFKFB3, PFKP, PGGHG, PHC3, PITRM1, PLEC, PLEK, PNP, POLR2E, PPAN-P2RY11, PPP4R2, PRKAR1B, PSMA4, PTGER4, PUM3, RAB29, RBL2, RMI2, RPL4, RPS23, RPTOR, RPUSD4, SCAMP3, SDC4, SELL, SEMA4D, SEPTIN2, SERPINB6, SFXN1, SH3BGRL3, SIRAL2, SLC1A4, SLC35F2, SLC7A5, SLFN5, SNRNP25, SPOCK2, ST6GALNAC2, STIMATE, STIMATE-MUSTN1, STX2, SYTL3, TAP1, TC2N, TCTN3, TIFA, TIMCC, TMEM273, TNFSF8, TRAPPC4, TREX1, TTF2, TUBA1B, TUFM, UBASH3A, UBD, WARS1, ZNF100
